Paper: PMC7616986 (part 6 of 6)
Gene lists read by software from the paper's tables and supplementary files (Rummagene). Names were converted to human gene symbols, whatever the organism studied; row order is not kept.

Column: EMS181817-supplement-Supplemenatry_tables.pdf-562-UBE2C
Genes (32): ALDH1B1 CEP55 CHCHD6 CHEK2 DDX54 DPH2 ECSIT EEF1D G6PC3 GGH HAUS7 HPF1 IDH3A IFRD2 KRTCAP3 LIG1 MTHFD1 MTRES1 NAA38 NLE1 NOL11 NUSAP1 POLDIP2 POLR1G PRDX1 RABEPK RBM14 RPA2 RRP9 TARDBP TSEN15 TUBB

Column: EMS181817-supplement-Supplemenatry_tables.pdf-563-SEPHS1
Genes (32): ARMC10 BID BOP1 CCDC74A CENPE COPE COX7C DENR FABP6 GET3 GSPT1 IMMT MLST8 MPLKIP NEDD8 NIPSNAP1 NSUN5 OIP5 PCMT1 POP5 PSMC2 RBMX2 RRM2 SGO1 SMC1A SPC25 SRSF11 TMEM106C TRMT10C TUBG1 UQCR10 VARS1

Column: EMS181817-supplement-Supplemenatry_tables.pdf-564-PARL
Genes (32): ADH5 AKR1A1 ARL6IP4 ASF1B C9orf78 CCDC86 COQ9 CTSC DHFR ENOPH1 EZH2 FANCI GEMIN6 GLO1 GRPEL1 GTF2H5 HNRNPAB MKI67 NDUFB1 PCID2 POLR2L PSMD2 PSMF1 PUS7L RFC4 RFC5 RPP40 RPUSD3 SAMM50 UBB UPF3B UQCRB

Column: EMS181817-supplement-Supplemenatry_tables.pdf-565-TOMM34
Genes (32): AIMP1 AP2S1 ATAD2 BCS1L CCDC124 CD320 CDC37 CFAP20 CHCHD1 CHEK1 CKS1B COX8A CSNK2B ERP29 GLRX3 GRSF1 HIBCH HSD17B4 KAT2A LRRCC1 MZT2A NME4 PSMD11 PTMS PYURF RRS1 SEPTIN7 SNX5 TMEM14A TXN2 UTP4 ZWILCH

Column: EMS181817-supplement-Supplemenatry_tables.pdf-566-TOR3A
Genes (32): AP2M1 BOD1 BTF3 C11orf58 CCNA2 CENPU CFAP298 CTPS1 DCXR DGUOK DNAJC9 EIF2S1 EIF3G FOXM1 FXN GDI2 H3-3A ITPA MCM6 MICOS13 MRFAP1 MYCBP NSA2 PBK PES1 PPIB RBBP4 RIDA TMX2 TOP2A TXN YWHAE

Column: EMS181817-supplement-Supplemenatry_tables.pdf-567-PTCD3
Genes (32): AAAS ATXN10 BLMH CDCA5 CDT1 CKAP2 COX11 EIF1AX EXOSC7 FEN1 HNRNPA1L2 IDH3B KHDRBS1 KIF22 LSM8 LTV1 MAZ MGST1 NDUFS2 NTPCR NUDT15 POLR1F PRDX6 PSMG2 SLBP SNRPA1 SRRT TECR TFB2M TIMM23 TIMM8B TK1

Column: EMS181817-supplement-Supplemenatry_tables.pdf-568-CCNB2
Genes (32): ATP5MJ CCNB1 COX7B DAP3 DCUN1D5 DDX56 DSCC1 HNRNPH3 KLHDC3 KPNA2 MAGEF1 MFF MIX23 MND1 NUF2 NUTF2 PHF19 POC1A PSMB6 RCN1 SKA3 SLC25A10 SLC25A3 SNU13 STIP1 TERF1 TIMM50 TIMM8A UQCRC1 UQCRC2 UQCRFS1 YWHAQ

Column: EMS181817-supplement-Supplemenatry_tables.pdf-569-EXOSC3
Genes (32): BCCIP CDC20 CDCA7L COMMD8 COX4I1 HAT1 HDAC1 HES6 HINT2 HMBS IMMP1L MALSU1 MKKS MZT1 NIPSNAP2 NOL7 NOP56 PNO1 POLR2F POP7 PRKDC PSMD13 RAD51AP1 RAD51C RCC1 SDHC SMARCC1 SMC2 TYMS UCHL3 UQCC2 UTP18

Column: EMS181817-supplement-Supplemenatry_tables.pdf-570-NDUFA11
Genes (32): ABCE1 ANAPC11 CBX5 CHCHD2 COPS3 DEK DHRS4 EIF5A GPATCH4 GSS KIF20B LUC7L3 MCM2 PCLAF PHF20 PPIG PSMB7 PSMD6 PSMG3 PYCR1 RARS1 RBIS RFC2 SAC3D1 SF3A3 SRP72 TBCA TCOF1 TMA16 TOMM22 TPX2 VPS29

Column: EMS181817-supplement-Supplemenatry_tables.pdf-571-EIF3M
Genes (31): ATAD3A CBR1 CENPF CENPK COMMD4 COX6C DPM1 FARSB GOT2 NDUFC1 NIFK NONO NSMCE1 OAT PARPBP PDCD2 PRDX4 PSMA7 PUF60 RAE1 RFC3 RRP15 RSL1D1 SHMT1 SKP2 SNRPB2 TKT TXNDC12 UQCRH VRK1 WDR74

Column: EMS181817-supplement-Supplemenatry_tables.pdf-572-UBE2N
Genes (31): ATP5F1D ATP5ME ATP5PD CHLSN DBI DPY30 ENY2 FARSA ITGAE KPNB1 LAS1L LMNB1 NAP1L1 NDUFB3 NDUFB7 ORC6 PHF5A PIN1 POLR2I PSMB2 PSMB4 PTGES2 RBM3 RMI2 RNPEP RRM1 SIGMAR1 SMC4 TRAPPC2L TROAP UROS

Column: EMS181817-supplement-Supplemenatry_tables.pdf-573-SUB1
Genes (32): ADSL ALDH7A1 ANP32E CENPH CENPW COPRS DAZAP1 DNAJC2 ECE2 HSPBP1 ITGB3BP LBR MCM5 METTL26 MMAB NDUFA5 NOLC1 NOPCHAP1 NUP37 OLA1 POLR2K PPIL1 PSMB5 PSMB8 PSMD4 SDHB SNF8 TIMCC TIMM10 TRUB2 TSFM ZWINT

Column: EMS181817-supplement-Supplemenatry_tables.pdf-574-EIF4H
Genes (32): ATG3 ATP5IF1 ATP5PO ATPAF1 CDKN3 CIAPIN1 CLPP COA4 CYB5A CYCS DNAJC8 EIF5B GINS2 HPRT1 HSPA14 HSPA9 LYRM4 MIS18A MLEC NAA10 NABP2 PAK1IP1 PDHB PSMA5 PSMB3 PTDSS1 SDHD SKA2 SKIC8 TRIAP1 TRIP13 UBE2T

Column: EMS181817-supplement-Supplemenatry_tables.pdf-575-REPIN1
Genes (29): AIMP2 AK2 ARL2 ATP5PF BIRC5 COPS5 DDX39A ECHS1 FIBP GMPS GNL3 HDDC2 HDHD5 HIKESHI HSP90AA1 MAD2L1 MEST METTL5 NOP16 PDCD6 PDSS1 PRPF31 PRPF40A PSMD14 SAE1 SDHAF3 SLC25A39 SMARCB1 SRSF9

Column: EMS181817-supplement-Supplemenatry_tables.pdf-576-SRSF10
Genes (31): ADI1 AIFM1 ALDH9A1 ATIC CENPN CNBP COX14 COXFA4 DNMT1 DTYMK EIF4A1 EXOSC8 FH GSTO1 HINT1 KARS1 LYAR NAA20 NDUFS7 NUBP2 PAFAH1B3 POLE3 PPID PPP1CC PSMA4 RTRAF SFXN4 TMEM14B TMPO U2SURP UNG

Column: EMS181817-supplement-Supplemenatry_tables.pdf-577-NIT2
Genes (32): ADK APRT BUB3 CASP6 DDX1 EWSR1 GAR1 GTF3A HMGB2 KIF9 MAGOHB MCM3 MRTO4 NDUFB2 NELFCD PCNA PPA2 PRPF19 PSMA3 PSMB1 PTTG1 REXO2 RNASEH2A SAAL1 SLC25A5 STRAP TALDO1 THYN1 TOMM40 TPRKB XRN2 ZNF511

Column: EMS181817-supplement-Supplemenatry_tables.pdf-578-PSMC5
Genes (31): ANP32A APEX1 COA1 CSE1L DCAF13 EXOSC5 FKBP3 GMNN HADH HNRNPC MCM4 NDUFA9 NDUFC2 PLEKHJ1 POLR2H PSMD3 RBM17 RPIA RUVBL2 SET SNRNP40 SNRPG SPCS1 SRSF2 TAF15 TFAM TFDP1 TRAP1 VDAC3 WDR77 XRCC5

Column: EMS181817-supplement-Supplemenatry_tables.pdf-579-SRM
Genes (32): ACTL6A AGMAT ANAPC5 ASCL2 ATP5F1C BOLA3 BRIX1 CDCA7 CHCHD3 COA6 CUTA DUT EBNA1BP2 EIF3I HNRNPU IDH2 IMP4 IMPDH2 IPO5 LSM6 MPC2 NASP NDUFA8 NPM1 PAXX PDCD5 PDHA1 PFDN6 POLR3K SNRNP70 TCP1 TUBA1B

Column: EMS181817-supplement-Supplemenatry_tables.pdf-580-SNRPD3
Genes (32): AHSA1 CBX1 CDC123 CIAO2A CLNS1A COPS6 COX5A DNPH1 EIF3K ERI3 FABP5 FBL GCSH HAUS1 ILF3 LAGE3 METAP2 NAE1 NDUFAF4 NUDT1 NUDT5 POLR2E PPIA PPM1G RPA3 RUVBL1 SELENOH SYNCRIP TMEM97 XRCC6 YBX1 ZC3H15

Column: EMS181817-supplement-Supplemenatry_tables.pdf-581-HNRNPDL
Genes (32): ACP1 ANP32B ATP5F1B ATP5MC3 ATP5MF ATP5PB C1QBP CACYBP CKS2 CMSS1 EBPL EI24 HDAC2 HMGN1 HNRNPF HNRNPK LSM3 MCM7 MDH2 MICOS10 NDUFA10 NDUFA2 NDUFAF2 NDUFB10 NDUFB8 NDUFB9 NOP58 SIVA1 SNRPA SUCLG1 TMA7 VBP1

Column: EMS181817-supplement-Supplemenatry_tables.pdf-582-PRMT1
Genes (32): ADISSP ANAPC15 ATP5F1A BUD23 BZW2 CCDC34 CCT4 CCT5 DDX46 ELAVL1 ENSA ESD HACD3 HNRNPA1 HNRNPD LSM4 MACROH2A1 MAGOH MDH1 NDUFAF8 NDUFB11 NDUFS3 NDUFS8 PTGES3 RNASEH2B SF3B5 SNRNP25 SNRPB SNRPD2 THOC3 THOC7 TRMT112

Column: EMS181817-supplement-Supplemenatry_tables.pdf-583-ISOC2
Genes (32): AHCY ATP5MG CCT7 CCT8 CISD1 DDX18 DMAC1 H2AZ1 H2AZ2 HMGB3 HMGN3 LDHB NDUFB6 NDUFV1 NUCKS1 NUDCD2 PAICS POLD2 POLR2G PPIH PSIP1 PTMA RBBP7 RBMX RCN2 SLIRP SOD1 SRPK1 SRSF1 SSBP1 STOML2 TUFM

Column: EMS181817-supplement-Supplemenatry_tables.pdf-584-PHB2
Genes (32): ACAT1 CBX3 CCT6A CDK4 CYC1 DNAJC19 HNRNPM HNRNPR ILF2 LSM5 MTCH2 NDUFAB1 NDUFS5 NME1 NPM3 NUDC PA2G4 PARK7 PARP1 PCBD1 PDAP1 PRDX2 PRDX3 RAN RANBP1 SERBP1 SNRPC SNRPD1 SRSF7 SSB SSRP1 STMN1

Column: EMS181817-supplement-Supplemenatry_tables.pdf-585-ATP5G1
Genes (31): A4GNT BANF1 CCT2 CCT3 DCTPP1 DKC1 EEF1E1 ERH GGCT HMGB1 HMGN2 HNRNPA2B1 HNRNPA3 HSD17B10 HSP90AB1 HSPA8 HSPD1 HSPE1 LSM2 LSM7 NDUFS6 NHP2 NUCLEOLIN PEBP1 PHB1 PSMG1 SNRPE SNRPF SRP9 SRSF3 TIMM13

Column: EMS181817-supplement-Supplemenatry_tables.pdf-599-AC139099_5
Genes (17): ACADL ACBD7 ACER1 ACMSD ACOT1 ACOT12 ACSBG1 ACSBG2 ACSM2A ACSM2B ACSM5 ACSM6 ACTC1 ACTL6B ACTL7A ACTL7B ACTN3

Column: EMS181817-supplement-Supplemenatry_tables.pdf-600-AD001527_7
Genes (24): ADAM11 ADAM20 ADAM21 ADAM23 ADAM29 ADAM33 ADAM7 ADAMTS10 ADAMTS16 ADAMTS18 ADAMTS19 ADAMTS20 ADAMTS3 ADAMTS5 ADAMTSL1 ADAMTSL3 ADARB2 ADCYAP1R1 ADD2 ADH1B ADORA1 ADORA2A ADRA1A ADRB3

Column: EMS181817-supplement-Supplemenatry_tables.pdf-602-AL157902_3
Genes (21): ALAS2 ALB ALLC ALOX12 ALOX15B ALX3 AMER2 AMHR2 AMIGO3 AMPD1 AMPH AMZ1 ANGPT1 ANGPT4 ANGPTL1 ANGPTL7 ANKRD2 ANKRD30A ANKRD30BL ANKRD34C CATSPERT

Column: EMS181817-supplement-Supplemenatry_tables.pdf-605-AP003025_2
Genes (19): APCDD1L APELA APOB APOBEC2 APOBEC4 APOC3 APOF AQP10 AQP2 ARHGAP20 ARHGAP28 ARHGEF15 ARHGEF33 ARL5C ARMC12 ARMC3 ARMS2 ARPP21 ARR3

Column: EMS181817-supplement-Supplemenatry_tables.pdf-606-ARRDC5
Genes (26): ADGRB3 ART4 ASB10 ASB11 ASB14 ASCL4 ASIC5 ASPA ASPDH ASTL ASTN1 ASXL3 ASZ1 ATP12A ATP13A5 ATP1A4 ATP1B4 ATP2B2 ATP2B3 ATP4B ATP6V0D2 ATRNL1 AVPR2 AWAT2 B3GAT1 B4GALNT1

Column: EMS181817-supplement-Supplemenatry_tables.pdf-607-BANCR
Genes (24): BANF2 BBOX1 BCHE BDNF BEND2 BEND4 BEND5 BEND6 BEX1 BFSP2 BHLHA15 BHLHA9 BHLHE22 BHMT BHMT2 BLID BMP8A BMPR1B BNC1 BPIFB1 BPIFB4 BRDT BSND BTG4

Column: EMS181817-supplement-Supplemenatry_tables.pdf-608-BX255923_3
Genes (21): AKAIN1 C10orf105 C10orf90 C11orf16 C11orf52 C11orf87 C11orf91 C11orf97 C12orf71 C14orf39 C16orf90 C16orf96 CFAP97D1 CHCT1 FREY1 HOATZ INSYN1 LYLDT1 PLEKHG7 REDIC1 ZFHX3

Column: EMS181817-supplement-Supplemenatry_tables.pdf-609-C19orf35
Genes (23): C19orf84 C1QL3 C1QTNF5 C1QTNF7 C1QTNF8 C1QTNF9B C1orf141 C1orf94 C20orf141 C20orf203 C22orf15 C22orf23 C22orf31 C2orf66 C2orf80 CFAP107 CFAP141 CIMIP6 DEMA1 ECRG4 SPMIP3 TEKTIP1 TEX46

Column: EMS181817-supplement-Supplemenatry_tables.pdf-610-C2orf91
Genes (23): C3orf49 C3orf80 C4B C4orf50 C4orf51 C5orf47 C6 C6orf118 C6orf58 C7orf33 C8A C8B C8orf48 C8orf88 C9 CFAP206 CFAP299 FAM194C ODAPH SOFU1 SPMIP7 TSBP1 VXN

Column: EMS181817-supplement-Supplemenatry_tables.pdf-611-C9orf131
Genes (21): CA10 CA6 CACNA1B CACNA1G CACNA1I CACNA1S CACNA2D1 CACNG3 CADM3 CALCB CALCR CALCRL CALHM1 CALML6 CALN1 CAMK1G CAMK2A CAND2 S1PR3 SHOC1 STPG3

Column: EMS181817-supplement-Supplemenatry_tables.pdf-612-CAPN11
Genes (25): CAPSL CARTPT CASQ1 CASR CATIP CATSPER4 CAV3 CBLN2 CBY3 CC2D2B CCDC116 CCDC141 CCDC158 CCDC160 CCDC166 CCDC169 CCDC178 CCDC179 CCDC184 CCDC33 CCDC38 CCDC39 DNAAF19 IHO1 KASH5

Column: EMS181817-supplement-Supplemenatry_tables.pdf-613-CCDC42
Genes (31): CCDC62 CCDC63 CCDC70 CCDC73 CCDC8 CCDC83 CCDC87 CCDC89 CCIN CCL1 CCL16 CCL23 CCL27 CCM2L CCNA1 CCNB3 CCR2 CCR8 CCR9 CD180 CD1A CD1B CD1D CD1E CD200R1L CD207 CD209 CD300LD DEUP1 DRC2 TERB1

Column: EMS181817-supplement-Supplemenatry_tables.pdf-614-CD300LG
Genes (28): CD33 CD5L CDH12 CDH18 CDH20 CDH22 CDH6 CDH8 CDK15 CDO1 CDRT15L2 CEACAM16 CEACAM18 CELF4 CELF6 CER1 CERS3 CES5A CETP CFAP126 CFAP221 CFAP52 CFAP61 CFC1 CFHR1 CFHR3 CGB2 CGB7

Column: EMS181817-supplement-Supplemenatry_tables.pdf-616-CIB3
Genes (28): CIDEA CILP CLDN11 CLDN22 CLDN8 CLEC12A CLEC12B CLEC17A CLEC18B CLEC19A CLEC1A CLEC1B CLEC2L CLEC3B CLEC4C CLEC4D CLEC4F CLEC4G CLEC4M CLEC6A CLEC9A CLPSL1 CLVS1 CLVS2 CMA1 CMTM1 CMTM5 CNGA4

Column: EMS181817-supplement-Supplemenatry_tables.pdf-617-CNGB1
Genes (28): CNGB3 CNKSR2 CNR1 CNR2 CNRIP1 CNTF CNTN1 CNTN2 CNTN4 CNTN5 CNTN6 CNTNAP5 COL19A1 COL20A1 COL22A1 COL23A1 COL25A1 COL26A1 COL4A3 COL4A5 COL4A6 COL6A5 COL6A6 CORIN CORO2B CORO6 CORT COX6A2

Column: EMS181817-supplement-Supplemenatry_tables.pdf-618-COX8C
Genes (28): CPA1 CPB1 CPB2 CPEB1 CPED1 CPLX3 CPN2 CPO CPZ CR1L CR2 CRB1 CRHBP CRHR2 CRISPLD1 CRLF2 CRP CRTAC1 CRYBA1 CRYBB1 CRYGD CRYGN CSAG1 CSDC2 CSMD1 CSMD3 CSRP3 CST11

Column: EMS181817-supplement-Supplemenatry_tables.pdf-632-CXorf58
Genes (29): CYP11A1 CYP1A2 CYP21A2 CYP26C1 CYP2A6 CYP2C19 CYP2C8 CYP2F1 CYP4A11 CYP4A22 CYP4F22 CYP7A1 CYP7B1 CYSLTR2 DACH2 DAO DAW1 DAZL DBH DBX2 DCANP1 DCC DCDC1 DCDC2B DCDC2C DCHS2 DCLK3 DCSTAMP NSG1

Column: EMS181817-supplement-Supplemenatry_tables.pdf-633-DCT
Genes (18): DDX25 DDX4 DEFA3 DEFB119 DEFB124 DGAT2L6 DHRS7C DIRAS1 DKK2 DLEU7 DLX1 DLX5 DMP1 DMRT3 DNAH8 DNAI1 DNAI2 DNAJB13

Column: EMS181817-supplement-Supplemenatry_tables.pdf-634-DNAJB7
Genes (24): CLXN DNAJC5G DNTT DOCK3 DOK5 DOK6 DPEP3 DPP6 DPPA4 DPY19L2 DPYS DPYSL4 DPYSL5 DRC7 DRD5 DRICH1 DSC1 DSCAM DSG1 DYDC2 EBF2 EBF3 ECT2L EDDM3A

Column: EMS181817-supplement-Supplemenatry_tables.pdf-635-EFCAB10
Genes (27): ADGRE3 EFCAB3 EFCAB9 EFS EGFLAM ELANE ELAVL4 ELMOD1 ELOVL2 ELOVL4 ELSPBP1 EMILIN3 EMX2 ENAM ENOX1 ENPP6 ENTHD1 EOMES EPGN EPHA3 EPHA5 EPHA6 EPHA7 EPHA8 EPO EPPIN EPYC

Column: EMS181817-supplement-Supplemenatry_tables.pdf-636-ERAS
Genes (24): ALKAL2 ERICH6 ERMN ESR1 ESRRB ESX1 ETV3L EVC EVC2 EVPLL EVX2 EXD1 EYA4 F11 F2 F2RL2 F8A2 FABP12 FABP7 FAM124B FAM133A FAM135B FAM151A FAM153A

Column: EMS181817-supplement-Supplemenatry_tables.pdf-637-FAM153C
Genes (24): CALHM5 DIPK1C FAM162B FAM163A FAM163B FAM170A FAM170B FAM180A FAM180B FAM20A FAM216B FAM221B FAM228A FAM43B FAM81B GARIN3 GASK1A INSYN2A RUMY2 SAXO1 SHISAL2B TAFA1 TAFA4 TAFA5

Column: EMS181817-supplement-Supplemenatry_tables.pdf-638-FAM83A_AS1
Genes (27): FAM86B2 FAM90A1 FAM90A26 FAM9B FANCD2OS FASLG FAT2 FAT3 FAT4 FATE1 FBN3 FBXL7 FBXO39 FBXO40 FBXO47 FCGR1A FCGR3B FCN2 FCRL1 FCRL4 FCRL6 FDCSP FER1L5 FFAR1 FFAR3 FGF1 FGF10

Column: EMS181817-supplement-Supplemenatry_tables.pdf-639-FGF10_AS1
Genes (17): FGF14 FGF16 FGF23 FGF4 FGF5 FGG FHL5 FIBIN FIGLA FLG2 FLRT1 FLRT2 FLT3 FMN2 FMO1 FMO2 FMO3

Column: EMS181817-supplement-Supplemenatry_tables.pdf-640-FNDC7
Genes (26): FNDC8 FNDC9 FOLH1 FOXB1 FOXD3 FOXD4L3 FOXD4L5 FOXE3 FOXF2 FOXI2 FOXI3 FOXL2 FREM3 FRMD7 FRMPD4 FSBP FSD2 FTCD FUT5 G6PC2 GABBR2 GABRA1 GABRA3 GABRA5 GABRB3 GABRD

Column: EMS181817-supplement-Supplemenatry_tables.pdf-641-GABRG3
Genes (28): CASTOR2 GABRQ GABRR1 GADL1 GAGE10 GAL3ST2 GAL3ST3 GALNT13 GALNT15 GALR1 GAP43 GAPDHS GAPT GATA1 GATA5 GBP6 GBP7 GC GCGR GCKR GCM1 GCSAM GCSAML GDAP1L1 GDF3 GDF5 GDF6 GDF7

Column: EMS181817-supplement-Supplemenatry_tables.pdf-642-GDNF
Genes (31): GDPD4 GFRA2 GFRA3 GGTLC1 GH1 GHRHR GIMAP6 GIMAP8 GIP GIPC3 GJA5 GJB7 GJD3 GJD4 GKN2 GLI3 GLIPR1L1 GLIS1 GLP2R GLRA1 GLRA3 GLRB GLT1D1 GLUD2 GLYAT GLYATL2 GML GNAT1 GNAT2 GNG3 GNRH2

Column: EMS181817-supplement-Supplemenatry_tables.pdf-643-GOLGA6L1
Genes (31): ACKR5 ADGRF5 CMKLR2 GOLGA6L6 GOLGA8G GOLGA8H GOLGA8M GOLGA8Q GOLGA8S GOT1L1 GP5 GP9 GPAT2 GPC5 GPC6 GPHA2 GPIHBP1 GPM6A GPR12 GPR141 GPR142 GPR15 GPR156 GPR174 GPR179 GPR21 GPR22 GPR27 GPR31 GPR34 GPR42

Column: EMS181817-supplement-Supplemenatry_tables.pdf-644-GPR52
Genes (21): ADGRG3 GPR61 GPR62 GPR68 GPR78 GPR88 GREM2 GRIA3 GRIA4 GRID2 GRIK3 GRIK5 GRIN2A GRIN3B GRM2 GRM5 GRP GRPR GSDMC GSG1 GSG1L

Column: EMS181817-supplement-Supplemenatry_tables.pdf-645-GSTA2
Genes (25): GSTM1 GSTM5 GTF2A1L GTSF1 GTSF1L GUCA1A GUCA1B GUCY1B1 GUCY2F GYPB GYPE H2AB1 H2BW2 HAND1 HAND2 HAO1 HAO2 HAPLN2 HAPLN4 HAS1 HBD HBG2 HBM HBQ1 HBZ

Column: EMS181817-supplement-Supplemenatry_tables.pdf-646-HCG23
Genes (27): H1-1 H1-6 H3-7 H4C13 H4C6 HCN1 HCN4 HCRTR1 HCRTR2 HEATR9 HEMGN HEPACAM HEPN1 HFM1 HGF HHIP HHIPL2 HHLA1 HIGD1B HIPK4 HJV HK3 HMGCLL1 HMHB1 HMX2 HORMAD2 NSG2

Column: EMS181817-supplement-Supplemenatry_tables.pdf-647-HORMAD2_AS1
Genes (26): HOXB1 HOXC12 HOXC13 HP HPCAL4 HPD HPR HPSE2 HRG HRH2 HRH4 HRNR HS3ST2 HS3ST3A1 HSD11B1 HSD3B1 HSD3B2 HSF5 HSPA12B HSPB2 HTN1 HTR2B HTR3C HTR6 HTR7 HYAL4

Column: EMS181817-supplement-Supplemenatry_tables.pdf-652-IL22RA2
Genes (26): ACOD1 DRC11 IL25 IL27 IL3 IL36B IL4 IL5RA IL9R IMPG1 INA INHA INSL3 INSM2 IP6K3 IQCF1 IQSEC3 IRGC IRGM IRX1 IRX6 ISLR2 ISM1 ITGA8 ITGAD ITIH1

Column: EMS181817-supplement-Supplemenatry_tables.pdf-654-KCNA2
Genes (28): KCNA3 KCNA5 KCNAB1 KCNB1 KCNB2 KCNC1 KCNG2 KCNH1 KCNH3 KCNH4 KCNIP1 KCNJ1 KCNJ10 KCNJ13 KCNJ15 KCNJ18 KCNK13 KCNK2 KCNK3 KCNK4 KCNQ2 KCNQ5 KCNS1 KCNS2 KCNT1 KCNT2 KCTD19 KCTD4

Column: EMS181817-supplement-Supplemenatry_tables.pdf-655-KCTD8
Genes (30): CEP295NL KEL KERA KHDC1L KHDRBS2 KIAA0408 KIAA1210 KIF4B KIF5A KIF6 KIR2DL1 KIR2DL3 KIR3DL1 KIR3DL2 KIR3DL3 KIRREL2 KLF14 KLF17 KLHDC8A KLHL1 KLHL10 KLHL14 KLHL30 KLHL4 KLHL40 KLK9 KLRC3 MINAR2 NEXMIF SHISAL1

Column: EMS181817-supplement-Supplemenatry_tables.pdf-656-KLRC4
Genes (22): KLRF2 KLRG2 KLRK1 KNCN KRT1 KRT2 KRT222 KRT24 KRT27 KRT3 KRT31 KRT32 KRT33B KRT39 KRT6C KRT72 KRT73 KRT74 KRT79 KRT84 KRT85 KRT9

Column: EMS181817-supplement-Supplemenatry_tables.pdf-658-LCT
Genes (26): CNMD LDHAL6A LDHAL6B LDOC1 LENEP LEP LGALS12 LGALS14 LGI1 LGI2 LHFPL1 LHFPL5 LHX2 LHX4 LHX5 LHX6 LHX8 LHX9 LILRA1 LILRA4 LILRA6 LILRB5 LIM2 LIME1 LIMS3 LIN28A

Column: EMS181817-supplement-Supplemenatry_tables.pdf-668-LLNLR_304G9_1
Genes (25): ADGRL3 LMO3 LMX1B LONRF2 LOXHD1 LPA LPAR3 LPAR4 LRCH2 LRCOL1 LRFN1 LRFN2 LRFN5 LRGUK LRP1B LRP2 LRRC15 LRRC18 LRRC38 LRRC3B LRRC4B LRRC4C PLPPR3 PLPPR4 PLPPR5

Column: EMS181817-supplement-Supplemenatry_tables.pdf-669-LRRC52
Genes (27): LRRC55 LRRC63 LRRC71 LRRC9 LRRD1 LRRK2 LRRN4 LRRN4CL LRRTM2 LRRTM4 LRTM2 LTA LUC7L2 LUZP2 LY6G6F LYPD2 LYVE1 LYZL2 LYZL4 MAB21L1 MAB21L2 MAG MAGEA10 MAGEB10 MAGED4 MAGEE2 MAGEL2

Column: EMS181817-supplement-Supplemenatry_tables.pdf-670-MAL
Genes (24): MAMDC2 MAP1LC3C MAP3K15 MAPK10 MARCHF10 MARCHF4 MASP1 MASP2 MBD3L1 MBL2 MBOAT4 MC4R MCEMP1 MCF2 MCHR1 MCHR2 MCIDAS MDGA2 MED12L MEF2B MEGF10 MEIKIN MEOX1 MEOX2

Column: EMS181817-supplement-Supplemenatry_tables.pdf-671-MEPE
Genes (21): MESP2 METTL24 MGAM MGAT5B MICU3 MKRN3 MLIP MLNR MMP16 MMP20 MMP21 MMP27 MMP8 MOBP MORC1 MOV10L1 MPL MPP4 MPPED1 MRAP NTMT2

Column: EMS181817-supplement-Supplemenatry_tables.pdf-672-MRGPRF
Genes (29): MRGPRX2 MRGPRX3 MRO MROH9 MS4A14 MS4A15 MS4A3 MS4A4E MS4A5 MS4A6E MSRB3 MT1B MT4 MTMR7 MTNR1A MUSK MYBPC2 MYBPH MYBPHL MYCT1 MYF6 MYH6 MYH7 MYL10 MYL2 MYL3 MYL4 MYL7 PWWP3B

Column: EMS181817-supplement-Supplemenatry_tables.pdf-673-MYLK_AS2
Genes (22): ASPNAT MYLK2 MYO16 MYO1H MYO3A MYOC MYOCD MYOZ1 MYOZ2 MYOZ3 NAALAD2 NALCN NANOGNB NAP1L2 NAP1L3 NAV3 NBPF4 NCAM2 NCAN NCBP2L NCR1 NCR2

Column: EMS181817-supplement-Supplemenatry_tables.pdf-674-NDST3
Genes (20): NECAB1 NECAB2 NEFH NEFM NELL1 NETO1 NGF NIM1K NKAIN2 NKAIN4 NKAPL NLGN4X NLGN4Y NLRC4 NLRP12 NLRP14 NLRP4 NLRP7 NLRP8 NMBR

Column: EMS181817-supplement-Supplemenatry_tables.pdf-675-NME2
Genes (31): NME8 NME9 NMRK2 NMS NNAT NOG NOS1 NOX3 NOX5 NPAS4 NPFFR2 NPIPA7 NPIPA8 NPIPB3 NPIPB7 NPIPB8 NPIPB9 NPPA NPR1 NPY NPY4R NPY5R NR0B1 NR2E1 NR5A1 NRG1 NRG3 NRIP2 NRK NRN1L NRSN1

Column: EMS181817-supplement-Supplemenatry_tables.pdf-676-NTF4
Genes (27): NTM NTNG1 NTRK1 NTRK3 NUDT10 NUGGC NUP210L NUTM2A NUTM2B NUTM2D NUTM2E NUTM2G NXNL2 NXPH1 OCM OCSTAMP ODF1 OLIG1 OLIG2 OMD OMG OPCML OPN1SW OPN4 OPN5 OPRM1 OR10A4

Column: EMS181817-supplement-Supplemenatry_tables.pdf-677-OR10A5
Genes (30): OR10P1 OR13A1 OR13C5 OR1J1 OR2A7 OR2C3 OR2D2 OR2L13 OR4C6 OR51E2 OR52K2 OR52N4 OR5M11 OR7A5 OR7D2 OR8D4 OR8G1 OR8S1 OSTN OTOF OTOG OTOP2 OTOR OTOS OVCA2 OVCH1 P2RX1 P2RX2 P2RX3 P2RY12

Column: EMS181817-supplement-Supplemenatry_tables.pdf-678-P2RY13
Genes (21): ACP7 P2RY14 P2RY6 PABPC4L PABPN1L PACSIN1 PADI4 PADI6 PAGE2 PAGE2B PAGE3 PAK5 PAMR1 PAPOLB PAPPA2 PATE1 PAX1 PAX3 PBOV1 PCDH12 PCDH18

Column: EMS181817-supplement-Supplemenatry_tables.pdf-679-PCDH20
Genes (30): PCDHA1 PCDHA11 PCDHA12 PCDHA13 PCDHA2 PCDHA3 PCDHA6 PCDHA7 PCDHA9 PCDHAC1 PCDHAC2 PCDHB1 PCDHB3 PCDHB4 PCDHB5 PCDHB6 PCDHB8 PCDHGA12 PCDHGA2 PCDHGA4 PCDHGA9 PCDHGB1 PCDHGB2 PCDHGB3 PCDHGB7 PCDHGC4 PCDHGC5 PCSK2 PDC PDCD1LG2

Column: EMS181817-supplement-Supplemenatry_tables.pdf-680-PDE1C
Genes (24): DNAAF6 PDE2A PDE6H PDE7B PDZD4 PDZD9 PDZRN4 PEG3 PENK PF4V1 PFKFB1 PFN3 PGA3 PGA5 PGLYRP1 PGLYRP2 PGLYRP4 PGPEP1L PGR PHF21B PHOSPHO1 PIANP PIEZO2 PIK3C2G

Column: EMS181817-supplement-Supplemenatry_tables.pdf-681-PIK3R5
Genes (27): PITX3 PKD1L2 PKD1L3 PKD2L1 PKDREJ PKHD1 PKHD1L1 PKNOX2 PLA2G4B PLA2G4E PLA2G5 PLAC1 PLCD4 PLEKHG4B PLG PLK5 PLXNA4 PM20D1 PMP2 PNLIPRP1 PNLIPRP3 PNMA3 PNMA5 PNMA8A PNMA8B PODN POMK

Column: EMS181817-supplement-Supplemenatry_tables.pdf-682-POTEF
Genes (26): PLPP7 POTEI POTEJ POTEM POU3F2 POU3F3 PP2D1 PPEF1 PPEF2 PPFIA2 PPIAL4A PPIAL4C PPIAL4E PPM1E PPP1R17 PPP1R3C PPP2R2B PPY PRAM1 PRB2 PRB3 PRCD PRDM14 PREX2 PRG2 PRG4

Column: EMS181817-supplement-Supplemenatry_tables.pdf-683-PRIMA1
Genes (25): PRL PRLHR PRND PROK1 PROK2 PROKR1 PROX2 PRPH2 PRR23C PRR29 PRR35 PRRG3 PRSS38 PRSS48 PRSS50 PRSS51 PRSS55 PRTG PSD2 PSG1 PSG3 PSG4 PSG8 PSMA8 PTCRA

Column: EMS181817-supplement-Supplemenatry_tables.pdf-684-PTF1A
Genes (26): PTGER3 PTGFR PTH1R PTH2R PTPN5 PTPRCAP PTPRQ PTPRZ1 PURG PVALB PVRIG PXT1 PYDC1 PYDC2 PYGO1 PYY PZP QRFP QRFPR R3HDML RAB19 RAB40A RANBP3L RASGEF1C RASGRP4 RAX

Column: EMS181817-supplement-Supplemenatry_tables.pdf-685-RBAKDN
Genes (27): RBFOX3 RBM20 RBM46 RBMXL2 RBP3 RBP5 RBPMS2 RCSD1 RCVRN RDH8 REC114 RELN RERGL RFPL2 RFTN2 RFX4 RFX8 RGPD2 RGPD3 RGPD4 RGPD6 RGS18 RGS22 RGS7BP RGSL1 RHD RTL9

Column: EMS181817-supplement-Supplemenatry_tables.pdf-686-RHO
Genes (19): RIMBP3C RIMS1 RIMS4 RIPPLY2 RIT2 RNASE10 RNASE2 RNASE3 RNF150 RNF17 RNF175 RNF212B RNF224 ROPN1 ROPN1B ROPN1L RORB ROS1 RP1

Column: EMS181817-supplement-Supplemenatry_tables.pdf-753-RSPH4A
Genes (26): RSPO1 RSPO4 RTEL1 RTP1 RTP5 RUFY4 RXFP1 RXRG RYR1 RYR3 S100G S1PR5 SAGE1 SALL1 SALL2 SAMD7 SAPCD1 SARDH SBK3 SCARA5 SCGB1A1 SCGB1D2 SCGB2A2 SCGB2B2 SCGB3A1 SCHIP1

Column: EMS181817-supplement-Supplemenatry_tables.pdf-754-SCHLAP1
Genes (27): CAVIN2 SCIMP SCN2A SCN2B SCN4B SCN5A SCN7A SCUBE1 SDK1 SDR9C7 SEC14L5 SEC14L6 SEL1L2 SELENOV SELP SEMA3E SEMA5B SERPINA3 SERPINA5 SERPINA9 SERPINB13 SERPINC1 SERPINE3 SERPINI2 SERTM1 SEZ6L SFMBT2

Column: EMS181817-supplement-Supplemenatry_tables.pdf-755-SFTPB
Genes (28): SFTPD SGCA SGCD SGCG SGIP1 SH2D1B SH2D7 SH3GL3 SHANK1 SHCBP1L SHE SHOX SIAH3 SIGLEC11 SIGLEC14 SIGLEC5 SIGLEC6 SIGLEC8 SIM1 SIRPB2 SIRPD SLC10A1 SLC10A4 SLC10A6 SLC12A1 SLC12A3 SLC16A6 SLC16A8

Column: EMS181817-supplement-Supplemenatry_tables.pdf-756-SLC17A3
Genes (31): SLC1A6 SLC22A10 SLC22A13 SLC22A16 SLC22A9 SLC24A2 SLC24A4 SLC24A5 SLC25A2 SLC25A31 SLC25A52 SLC26A5 SLC27A6 SLC28A1 SLC2A7 SLC30A10 SLC30A8 SLC32A1 SLC34A1 SLC34A2 SLC35F1 SLC35F3 SLC35F4 SLC35G3 SLC35G6 SLC36A3 SLC39A12 SLC46A2 SLC47A2 SLC4A5 SLC5A10

Column: EMS181817-supplement-Supplemenatry_tables.pdf-757-SLC5A11
Genes (28): SLC5A4 SLC5A5 SLC5A7 SLC5A8 SLC6A1 SLC6A11 SLC6A13 SLC6A17 SLC6A2 SLC6A3 SLC7A3 SLC8A3 SLC9A4 SLC9A9 SLCO1A2 SLCO1C1 SLCO4C1 SLFN12 SLFN12L SLIT2 SLIT3 SLITRK1 SLITRK3 SLITRK4 SMC1B SMCO3 SMIM17 SMIM18

Column: EMS181817-supplement-Supplemenatry_tables.pdf-758-SMIM2
Genes (26): MTCL3 SMLR1 SNAP91 SNCB SNTG2 SNX31 SOAT2 SOHLH1 SOHLH2 SORCS1 SORCS2 SORCS3 SOST SOX11 SOX21 SP7 SPAG17 SPAG6 SPANXN3 SPATA21 SPATA22 SPATA25 SPATA32 SPATA4 SPATA45 SPATS1

Column: EMS181817-supplement-Supplemenatry_tables.pdf-759-SPATC1
Genes (23): SPEM1 SPHKAP SPIC SPINK13 SPOCK3 SPP2 SPRN SPRR2F SPSB4 SPTA1 SPX SRD5A2 SRL SRRM4 SSTR3 SSTR5 SSX5 ST8SIA2 ST8SIA5 STAB2 STAC STAR STARD6

Column: EMS181817-supplement-Supplemenatry_tables.pdf-760-STEAP1B
Genes (25): STK32B STMN2 STOX2 STPG2 STXBP5L SUCNR1 SULT1C3 SUSD5 SV2B SVEP1 SYCE1 SYCP2L SYNDIG1 SYNDIG1L SYNPO2 SYPL2 SYT10 SYT14 SYT16 SYT2 SYT3 SYT4 SYT6 SYT9 TBXT

Column: EMS181817-supplement-Supplemenatry_tables.pdf-761-TAB3_AS1
Genes (24): TAC4 TACR1 TAF1L TAS2R10 TAS2R13 TAS2R19 TAS2R20 TAS2R31 TAS2R43 TAS2R46 TAS2R5 TAT TBC1D3C TBL1Y TBPL2 TBX4 TBX5 TCEAL2 TCEAL5 TCEAL6 TCERG1L TCF15 TCF23 TCL1B

Column: EMS181817-supplement-Supplemenatry_tables.pdf-762-TCP10
Genes (26): SPMAP2L SPMIP10 SPMIP8 TDRD1 TDRD10 TDRD12 TDRD15 TDRD9 TECTA TEK TEN1 TENM1 TENM2 TENM3 TENM4 TEX19 TEX26 TEX28 TEX35 TEX38 TF TGM5 TGM7 THEM5 THPO THSD7B

Column: EMS181817-supplement-Supplemenatry_tables.pdf-763-TICAM2
Genes (27): SMIM43 TIFAB TIMD4 TKTL2 TLL1 TLR7 TLR8 TLX2 TLX3 TM4SF19 TMCO2 TMEFF2 TMEM100 TMEM108 TMEM114 TMEM132E TMEM169 TMEM190 TMEM200C TMEM212 TMEM215 TMEM229A TMEM233 TMEM244 TMEM247 TMEM255A TMEM26

Column: EMS181817-supplement-Supplemenatry_tables.pdf-764-TMEM26_AS1
Genes (19): CATSPERH MYMK TIPE2 TMEM52B TMIGD1 TMPRSS11A TMPRSS11B TMPRSS12 TNFRSF8 TNFSF18 TNNT3 TNR TP53TG3D TP63 TPBGL TPH2 TPPP2 TPSD1 TRAPPC3L

Column: EMS181817-supplement-Supplemenatry_tables.pdf-768-TRIM50
Genes (29): TRIM55 TRIM6 TRIM61 TRIM63 TRIM67 TRIM71 TRIM74 TRIML2 TRO TRPC3 TRPC5OS TRPC6 TRPM1 TRPM8 TRPV5 TSGA10IP TSGA13 TSHR TSKS TSPAN11 TSPAN16 TSPAN19 TSSK1B TSSK4 TTC23L TTC24 TTLL9 TUB TUBA3D

Column: EMS181817-supplement-Supplemenatry_tables.pdf-769-TUBA4B
Genes (21): NKAIN3 TRARG1 TUBB8 TULP1 TULP2 TUNAR TXNDC2 UBE2U UCP1 UGT1A10 UGT1A6 UGT1A7 UGT1A8 UGT3A2 UNC13C UNC45B UNC5C UNC5D UNC80 UPB1 UPK1A

Column: EMS181817-supplement-Supplemenatry_tables.pdf-770-UPK1A_AS1
Genes (22): USH2A USP29 USP50 UST UTF1 UTS2B VAT1L VAX2 VCX3B VEGFC VGLL2 VIP VIT VN1R1 VN1R2 VPREB1 VRTN VSTM1 VSTM2A VWA3B VWA5B1 VWC2

Column: EMS181817-supplement-Supplemenatry_tables.pdf-771-WDR17
Genes (21): WDR38 WDR49 WDR64 WDR86 WDR88 WEE2 WFDC10A WFDC11 WFDC6 WFDC9 WFIKKN2 WNK3 WNT1 WNT16 WNT2 WNT3A WNT9B WSCD2 XAGE3 XIRP1 XIRP2

Column: EMS181817-supplement-Supplemenatry_tables.pdf-773-ZIM2_AS1
Genes (20): TMEM35B ZIM3 ZMAT4 ZNF132 ZNF135 ZNF154 ZNF157 ZNF208 ZNF221 ZNF229 ZNF354C ZNF366 ZNF382 ZNF385B ZNF418 ZNF474 ZNF536 ZNF560 ZNF667 ZNF676

Column: EMS181817-supplement-Supplemenatry_tables.pdf-774-ZNF705A
Genes (20): ZNF705G ZNF716 ZNF727 ZNF732 ZNF804A ZNF829 ZNF831 ZNF835 ZNF888 ZNF98 ZNF99 ZP1 ZPBP ZPBP2 ZSCAN1 ZSCAN23 ZSCAN4 ZSCAN5B ZSWIM2 ZYG11A

Column: EMS181817-supplement-Supplemenatry_tables.pdf-781-HTR2C
Genes (32): ANXA3 BAIAP2 C19orf33 C1orf116 CAPN12 EPHA2 EPS8L1 FBXL14 FXYD4 GDPD3 GPRC5A H2BC21 KCNK3 KCNN4 KLK5 KLK7 KLK8 KRT17 LAMA3 LEMD1 LINGO1 LMO7 MAGI2 MROH6 PPL PSORS1C1 RASAL1 RNF39 SCGN SEZ6L2 SLC67A1 SNX24

Column: EMS181817-supplement-Supplemenatry_tables.pdf-781-IGFL2
Genes (27): AMACR AXIN2 BAMBI CADM1 CDCA7 CDK6 CHI3L1 CXCR4 ETS2 FAM43A FGF18 FRY HAS2 LRIG1 LYZ NKD1 NRXN3 PROX1 PTCH1 SACS SLC28A3 SLC7A8 SOX4 SP8 TENT5C VSNL1 ZNF704

Column: EMS181817-supplement-Supplemenatry_tables.pdf-781-PSRC1
Genes (26): ALPP ANLN ARHGEF39 AURKA CCNF CDC25C CENPA CENPF EFCAB11 GSDMC HMMR KIF14 KIF22 KIF23 KIF2C NRARP OSCP1 PARPBP PCSK6 PLK1 PRC1 PRR11 SHCBP1 SLC28A3 SPC25 TLR1
